Paper: PMC3112162
Source: Rummagene, which extracts columns of genes from supplementary tables. Genes are given as human symbols even where the study used another organism, and not in the table's order.

Column: 1471-2407-11-175-S4.DOC-0-Gene_Symbol
Caption: expression profile of HCT116 cells, stable cells were incubated with 5 nM MFP for 2**4**  Additional file 4List of genes differentially regulated by the expression of TIG1B in HCT116 cells  Click here for file
Genes (46): ABHD17B, AGPAT1, AP2A1, ATP2B1, BRAT1, CCT4, CDYL, COCH, CST6, CWF19L2, CYBRD1, DCBLD2, DPYSL2, EEF1E1, EIF3B, EME1, FBXO16, FES, GRK5, HIPK3, HOXB7, IDI1, KIF5B, KLK6, MED15, NDUFS8, OR51B5, PCIF1, RAB2A, RAC1, RARRES1, RBM38, RDX, RPL28, SCD, SLC7A5, SNRPE, SUMO2, THYN1, TM7SF2, TPI1, UTRN, YIF1A, YY1, ZDHHC4, ZMAT3

Column: 1471-2407-11-175-S3.DOC-0-Gene_Symbol
Caption: 5 nM MFP for 24 h after which they were analysed using the human HGU1**3**  Additional file 3List of genes differentially regulated by the expression of TIG1A in HCT116 cells  Click here for file
Genes (111): ABHD17B, AGA, AGPAT1, AP1M1, AP2A1, ARHGDIA, ARID1A, BNIP3, BRAT1, C12orf57, CAMTA1, CCDC57, CCT4, CDC42SE2, CDYL, CEBPD, CEMIP2, CNOT6L, COL1A1, CRIP1, CYBA, DAB2, DCBLD2, DCXR, DOP1A, DUSP5, ECHS1, EEF1E1, EFHD2, EGLN1, ELOVL7, EME1, FBXO16, FES, FGFR2, FGFR3, FHOD3, FOCAD, FOXD1, GFPT1, GNAS, GRHL2, GRK5, H2AC18, H2BC5, HAGH, HEYL, HIPK3, HNRNPL, HOXB7, IGFBP2, KDELR3, KIF5B, KMT2C, LMBRD1, MAF1, MED15, MXD1, NDUFV3, NF2, NFATC1, NFU1, OSBPL6, PACS1, PAOX, PDGFC, PDGFRL, PHF21A, PIGV, PPP2R2C, PPP3CA, PTGER4, PTP4A1, PTPN6, RAB2A, RAPGEF2, RARRES1, RBM38, REEP6, RFTN1, RNF103, ROCK2, RTN4, SAMD4A, SAP18, SCAMP1, SCAMP4, SIAH1, SLC39A4, SLC7A5, SNRPE, SSR4, ST7, STAT2, STK35, SUMO2, TCF7, TFG, THYN1, TPI1, TTL, UBE2L6, UNC5B, USP36, UTRN, WDR72, YY1, ZMAT3, ZNF397, ZNF468, ZNF600

Column: 1471-2407-11-175-S5.DOC-0-Gene_Symbol
Caption: TIG1B on the gene expression profile of HCT116 cells, stable cells were incubated with **5**  Additional file 5List of genes differentially regulated by both TIG1A and TIG1B in HCT116 cells  Click here for file
Genes (27): ABHD17B, AGPAT1, AP2A1, BRAT1, CCT4, CDYL, DCBLD2, EEF1E1, EME1, FBXO16, FES, GRK5, HIPK3, HOXB7, KIF5B, MED15, RAB2A, RARRES1, RBM38, SLC7A5, SNRPE, SUMO2, THYN1, TPI1, UTRN, YY1, ZMAT3
